Paper: PMC11762583
Source: Rummagene, which extracts columns of genes from supplementary tables. Genes are given as human symbols even where the study used another organism, and not in the table's order.

Column: main.nxml-Table_1-Gene
Genes (6): NLRP3, CASP1, AIM2, NLRP1, MT-CO2, GAPDH
